Paper: PMC4568070
Gene lists read by software from the paper's tables and supplementary files (Rummagene). Names were converted to human gene symbols, whatever the organism studied; row order is not kept.

Column: 12944_2015_111_MOESM1_ESM.docx-0-Gene; 12944_2015_111_MOESM1_ESM.docx-1-Gene_Chr; 12944_2015_111_MOESM1_ESM.docx-2-Gene_Chr
Genes (12): ADIPOQ ADRB2 ADRB3 APOA5 APOE CETP ENPP1 FABP2 GNB3 LEPR LMNA PPARGC1A
